Paper: PMC3463520
Source: Rummagene, which extracts columns of genes from supplementary tables. Genes are given as human symbols even where the study used another organism, and not in the table's order.

Column: pone.0046990.s007.xls-Sheet1-Unnamed_1
Caption: 1, 71 were also predicted as miR-205 targets in at least one prediction program (**Table S3**)  Candidate targets from CLIP-Chip experiments were also identified as miR-205 targets by computational methods. (XLS)  Click here for additional data file
Genes (71): AKAP9, AURKA, BCCIP, BLCAP, CCN1, CCN2, CCNB2, CDC20, CDC23, CDV3, CHMP1B, CHMP2A, CKLF, COPS5, CSNK1A1, DDB1, DUSP22, ECT2, EIF3E, EIF4E2, FEN1, FOXM1, GTF2A2, HINT2, HMGB2, JUP, KRT16, MAP2K1, MRPL47, MRPL57, MRPS14, MRPS23, MRPS33, MTIF2, NUP37, NUSAP1, PLK2, PNMA1, PODXL, POLD3, POLR2B, PSMD1, PSMD13, PSMD2, PSMD7, PSME2, RAB1A, RAB31, RAB35, RAD51, RAD51C, RBX1, RNF220, RPA2, RPL26L1, RRAGA, SEH1L, SENP2, SKP2, SLC25A4, SUPT16H, TAMM41, TDG, TIAL1, TIMM9, TNFAIP1, TP53BP1, UBE2D3, UBE2T, VPS37C, YAP1

Column: pone.0046990.s005.xls-22425_cluster1_list_txt-Unnamed_1
Caption: displayed enrichment in miR-205 overexpression and depletion in miR-205 suppression experiments (Figure S3 and **Table S1**)  Expression of Cluster 1–6 gene transcripts enriched at miR-205 over-expression or depleted at miR-205 suppression. (XLS)  Click here for additional data file
Genes (253): AAGAB, AAMP, ABHD17C, ABRACL, ACP6, ACTR3, ACYP1, ADPGK, AKAP9, ALDH9A1, ALG5, ANXA3, APTX, AREG, ARPC5L, ASNS, ATF3, ATL3, ATP9A, AURKA, AXL, AZIN1, BAIAP2L1, BCCIP, BLCAP, BNIP3L, BOD1, C5orf15, C5orf22, C9orf78, CACYBP, CAMTA1, CAPZA2, CAVIN1, CBX1, CCN1, CCN2, CCNB2, CCZ1B, CDC20, CDC23, CDV3, CEMIP2, CEP20, CHCHD3, CHMP1B, CHMP2A, CHURC1, CIRBP, CKLF, CLSTN1, COPS5, CRELD2, CRLF3, CRYZ, CSNK1A1, CTSC, CTTN, CYB5A, DCAF13, DCBLD2, DDB1, DDR1, DDX47, DENR, DEXI, DNAJB9, DNAJC7, DPM1, DUSP14, DUSP22, ECT2, EED, EIF3E, EIF4E2, ELOVL5, EPCAM, EPRS1, EWSR1, FEN1, FKBP1A, FKBP9, FOXM1, GABARAPL1, GAR1, GGCT, GIPC1, GLOD4, GLRX5, GPRC5A, GRSF1, GTF2A2, GTF3C6, HIBCH, HINT2, HMGB2, HNRNPA0, HNRNPDL, HPF1, HSD17B7, IER5, IFI27L1, INO80C, INSIG2, ITPK1, IVNS1ABP, JUP, KCMF1, KIFAP3, KLC1, KRT16, LSM6, LTA4H, LYPLA2, MAP2K1, MCUR1, METTL5, MRPL47, MRPL57, MRPS14, MRPS17, MRPS23, MRPS33, MT1B, MT1F, MTA2, MTHFD2, MTIF2, MVK, NAE1, NDST1, NDUFA10, NDUFA5, NEFH, NGDN, NOPCHAP1, NPEPPS, NPTN, NT5C, NUP37, NUSAP1, OCIAD2, OPTN, ORMDL1, OSBPL1A, P3H2, PARL, PDCL, PDLIM1, PDRG1, PFN2, PHF10, PHF5A, PHLDB2, PICALM, PIGC, PJA1, PLK2, PNMA1, PODXL, POLD3, POLE4, POLR2B, PRELID1, PRMT1, PRPS1, PSMB8, PSMD1, PSMD13, PSMD2, PSMD7, PSME2, PSMG1, PSMG4, PTP4A2, PWP1, PWP2, RAB11A, RAB1A, RAB31, RAB35, RAD51, RAD51C, RBM17, RBX1, RIDA, RNF114, RNF181, RNF220, RPA2, RPF2, RPL26L1, RPRD1B, RPS19BP1, RRAGA, SCRN1, SEC11C, SEH1L, SELENOH, SENP2, SETD3, SFXN4, SKP2, SLC25A4, SMPD4, SMYD2, SNAI2, SNW1, STC2, STOML2, SUMO3, SUPT16H, TAMM41, TBC1D7, TCEAL4, TDG, TERF2IP, TFG, TIAL1, TIMM9, TMEM126A, TMEM242, TMEM39B, TMEM41B, TMEM51, TNFAIP1, TOMM22, TP53BP1, TRA2B, TRAPPC2L, TRIB1, TUSC1, UBE2D3, UBE2J2, UBE2T, UBXN1, UCHL3, UGP2, UPP1, VBP1, VDAC2, VPS37C, XPO5, XYLT2, YAP1, YLPM1, YTHDF1, ZFAND3, ZMYM2, ZNF212, ZNF428, ZNG1A, ZNG1E
